Gene lists read by software from the paper's tables and supplementary files (Rummagene). Names were converted to human gene symbols, whatever the organism studied; row order is not kept.

Genes (17): APP, BIN1, CD47, GAD2, GAMT, GATM, GBA1, GFAP, LRRK2, MAP1LC3B, PARK7, PRNP, SLC18A2, SLC1A3, SLC6A3, SLC6A8, TMEM230
Column: ALZ-21-e70041-s002.docx-2-Antibody_Target

Genes (38): ADTRP, ALLC, ALOX5AP, C1QL2, CASS4, FERMT1, FIBCD1, GDAP1L1, HEPHL1, HLX, KCNE4, KRT19, LCP2, LRRC3C, MGST1, N4BP3, PEX11G, PGF, PHLDB3, PROC, PRSS36, SELENOM, SKAP2, SPATA22, STMN4, SULT1C3, SYNDIG1L, TEX15, TFAP2C, TGM4, TINCR, TMEM54, TNFAIP8, TSHR, UBQLN3, VDR, ZNF154, ZNF524
Column: ALZ-21-e70041-s002.docx-3-Transcriptomic_Markers

Genes (10): GAMT, GFAP, LRRK2, MAP1LC3B, PRNP, SLC18A2, SLC6A3, SLC6A8, TMEM230, TMEM231
Column: ALZ-21-e70041-s002.docx-4-SynTOF_markers

Paper: PMC11923382
